Paper: PMC9278162
Gene lists read by software from the paper's tables and supplementary files (Rummagene). Names were converted to human gene symbols, whatever the organism studied; row order is not kept.

Column: fnmol-15-965564.nxml--Unnamed_0
Caption: In the published article, there was an error in **Table 1**  qPCR primers used in experimentsIRF7IFIT1STAT1STAT2IFIT3IFNA4IFNB1RIG-IIFIH1IL-10IL-6MCP1CXCL10GAPDHSTINGND1COX1
Genes (17): IFNB1, IL10, CCL2, IFIH1, GAPDH, MT-CO1, STING1, IFIT1, RIGI, IFIT3, IRF7, IL6, CXCL10, STAT1, MT-ND1, STAT2, IFNA4
